Paper: PMC8413716
Gene lists read by software from the paper's tables and supplementary files (Rummagene). Names were converted to human gene symbols, whatever the organism studied; row order is not kept.

Column: BRB3-11-e2309-s002.xlsx-Table_S3-Unnamed_1
Caption: of the subjects being female and 24 of the subjects being male (Supporting Infnormation **Table S1**)  SUPPORTING INFORMATION  Click here for additional data file
Genes (805): CD9, TAP1, NEBL, ANO5, RIN2, GALM, TCF7L2, SERPINB6, SDC2, ADGRG1, EFCAB11, ADA2, FREM2, CD74, TTYH2, PLA2G5, KCNT2, BMP7, DIPK2A, NRXN3, LRRC34, CPNE4, RBMS2, FERMT2, GRIK1, SOX1, LYPD1, SLC7A8, PDE4DIP, GPR37L1, CTSH, C1QC, ATP1A2, SLC16A1, NCAM2, AIF1L, PAK6, IFI16, SGCD, SLC8A1, IQCK, PCTP, PDGFRA, EPHA4, ZC3HAV1, MAP2K1, EPAS1, TTC38, MGST1, RETSAT, MAOA, ARHGEF10, VSTM4, IL17RA, CYSTM1, ABHD12, TPST1, SLC1A2, PYGL, SPP1, ASIC2, C11orf87, RIOX2, OSMR, TMEM231, XK, AKAP6, IQGAP1, DDR2, EEPD1, CAT, IRF2, DENND2B, TOB1, TNS3, SNAP23, SLITRK3, NR3C2, F3, ITPKB, CBR1, PLTP, DSE, HIPK2, MT3, HTRA1, RBMS3, MAPK4, ANKRD6, GPR75, FIBIN, SCPEP1, CACNA1G, CYP7B1, BEND4, DAPK1, CD44, CRYL1, S1PR1, FAM167A, FDXACB1, TMEM107, B2M, ZMYND10, DBNDD2, ITM2B, MERTK, PDZRN3, VAT1L, SDC3, SERPINB9, NLGN4X, APLP2, ZFP36L2, SYPL1, IFI6, PTPRT, LUZP1, CYP46A1, ROPN1L, ANO2, PHGDH, RASSF4, ELOVL2, OGFRL1, SSPN, HSPA4L, GFAP, GABRB2, FGFR3, TYW3, TMEFF2, TOB2, FXYD1, PROX1, TAF8, LGR4, IFITM1, SP110, ALDH3A2, FLRT3, NTNG1, KCNAB1, ENTREP1, CD55, CIT, AMOT, MT1A, ACSS1, LAMP5, C1QB, LANCL2, SLC41A1, LITAF, GATM, UBE2D4, DTNA, TPCN1, SIDT2, CFAP263, ELF1, TNS1, MRAP2, TMEM117, TMEM120B, SH3RF1, LRRN3, TMEM268, PDXK, NEK6, EFHC1, LHFPL2, GNA12, TACC1, EDNRB, TRIM14, FKBP10, TSPYL2, FAM107A, C6orf89, MDK, NME5, TRPS1, CTSA, SRGN, GALNT7, EMP3, SLC39A8, ECE1, DTNB, SCD, ENKUR, SLC44A2, GLUL, DAAM2, STIM1, ETS1, CHRM1, HSPB1, TIMP4, SNX5, PAQR6, LRP10, TUBB4B, CLU, ALDOC, KCND3, PEA15, C4B, TRIM9, HES1, PKM, GLDC, ZIC1, AK5, ABCC9, SERINC5, PTTG1IP, ST6GALNAC6, CDC14A, STARD4, PPARGC1A, GPR17, KSR2, ARHGAP18, PARVA, CALB1, TNC, GAB1, CTSD, ANGPTL2, MYORG, IL13RA1, ECRG4, ARHGEF26, ANXA4, CDH8, MID1IP1, PLIN3, ATP2B4, BHLHE41, DNASE2, MBP, TGFBI, EFHD2, EDIL3, UBXN10, MOAP1, TLR4, PDLIM5, SLC25A18, BTG2, NOTCH2, APOD, KCTD6, PPP2R2C, KAT2B, CTDSP1, PROS1, C14orf132, SCG2, MBNL1, ERBB2, PRKCB, BDH1, WNT5A, NPC2, ZBTB4, SALL2, ELK3, ID3, WIPF1, RXRA, ACBD7, SPRED1, ITIH5, VIM, AGT, FAM114A1, SLC16A10, DDAH1, SALL1, TMEM63A, STXBP3, SLC18B1, TSPAN12, PTPRJ, JAK1, ADAM22, CCL2, PARP14, CMBL, STAT1, VEGFB, NPAS3, DTWD2, LGI1, KCNMA1, SLC13A5, CALB2, FGF11, ZBTB20, CDH11, OAT, RORA, CREB3L2, SLITRK2, LGALS1, CDK20, NEGR1, MT-ND4, AXL, SPATA6, CA2, NXPH1, ALCAM, DCAF6, PRSS35, SASH1, FHIT, DYNLT3, LRTOMT, EFEMP1, LPCAT1, CXCL14, CLMN, AKAP19, ADD3, PGM1, CYLD, NDRG2, TM9SF1, SLC12A5, PTPRE, CD14, CDH20, TST, TPP1, RASGRP1, USP53, YAP1, SST, SPATA13, TRIM25, CD81, DNER, PEF1, SLC2A12, PHLPP1, TSPAN7, PRNP, F11R, CACNA1D, ANXA1, S100A10, RFTN2, GPX3, PMP22, SLC2A13, NID1, UGT8, IL6ST, SNX33, SLFN5, RAB27B, NRP1, DGKG, SLC6A1, PTPN14, PLSCR4, CLYBL, DCLK2, SIRPA, SLIT2, LAMC1, PLP1, RAB31, GNG3, KCNIP3, TMEM47, OSCP1, MAPKAPK3, SLC24A3, ALDH6A1, SPOCK2, SLC22A17, SLC12A4, DOCK10, FCGR2A, ZCCHC24, ANXA6, PCBD2, C1R, DCN, PNPO, LRIG1, DDR1, FAH, COBLL1, TGFBR2, TMCC3, C1QTNF3, SGTB, GSTK1, ITPR2, ANXA5, SLC9A9, PLEKHA7, GNS, IFT122, PODXL, SGK3, TNFRSF1A, MTMR11, IGFBP4, TRAK1, SERPINH1, PIPOX, ACSL6, PLXNC1, GLUD1, TMBIM1, SFXN5, DENND1A, SPARC, SPTSSB, SLC1A3, MLC1, TAFA2, LRRC4C, STAT3, PCGF5, SOD2, JAG1, GULP1, DTX3L, TSPAN15, ARNT2, TSPAN33, EPHB3, GNAI2, DPP6, NETO1, PURB, CALD1, CD63, C3, CHD5, BCAN, PSMG1, RASSF8, AFF1, BMAL1, ITGB5, WIF1, RIPK1, FADS3, DGKB, GMPR, CFAP57, CAST, SNX10, POMT2, NEK7, NKAIN4, VCL, TIMP1, DLX1, QPCT, FNDC9, ENPP2, CERS2, GAD1, CNN3, PDLIM3, LTBP1, CHD1L, BMP6, TIMP3, PHLDA1, DBI, PRKCA, KCNIP2, RNASE1, SRPX, PPP1R1A, SULF2, TSPAN11, ZMAT3, ARSL, LAMA1, HADHB, PRKCD, ZDHHC23, BAG3, MAN1A1, NINJ1, LHPP, HSPA2, POFUT3, DLGAP2, BICC1, NR3C1, ENO1, RGCC, CAPN2, LPCAT2, CYBB, LGMN, CD58, CRIM1, JAM2, BMAL2, RCAN2, RIMS1, TBC1D2B, STON2, FBN1, SCHIP1, KLHL35, C2CD2, ASB1, EMP2, MEST, RIDA, PSAT1, DHX32, SNCA, PDE8A, TMEM243, GPT2, SFT2D1, PER3, PIERCE1, SPRY1, PDPN, HEPACAM, WSCD1, RFX4, DAG1, ABHD4, XPNPEP3, EPB41L2, LRPAP1, CSRP1, CMTM4, NOG, CALCOCO2, PLOD2, SLC6A9, CPE, MAOB, NRGN, LYN, FMNL3, MCC, ERAP1, RFTN1, MOV10, REV3L, LAMA4, DNAJC12, MT-CO3, STAT2, SPATA20, MSN, CACNA1C, ITGA6, BAIAP3, GSTM5, CTSL, SLC2A10, HPCAL4, ACTN1, ALOX5AP, PCBD1, EAF2, C1QTNF2, B3GAT2, LAMP2, ERBB4, NTRK2, DRC2, S100A16, LGALS3BP, SYT17, NR2F1, PEX2, NECAB2, SLC7A11, EFNB3, CFLAR, SNTB1, ZNF483, CLBA1, TMEM179B, SCARA3, COMT, IGF1, TTYH1, FAXDC2, FOXJ1, INPPL1, MARCHF8, SLITRK4, FGFR2, MAGT1, PALLD, THBS2, AHI1, PAQR8, SIAE, ANXA7, COL11A1, ETFB, PBXIP1, TRMT2B, ELOVL1, ACSF2, FILIP1, NECAP2, IFIT1, NRIP3, ZFP36L1, RAB34, FAM120A, MMD2, CYFIP1, GM2A, ENPP5, ST8SIA5, ACSS3, MINDY4, CPT1A, CX3CL1, STEAP2, RASGRP3, TIPE3, TAGLN2, RHOJ, TLN1, TGFB3, PLEKHB1, CCDC30, MYO10, EGFR, PPP1R3C, NAP1L5, PROKR2, SMOC1, ANOS1, EFEMP2, TPD52, TCF7L1, OXR1, CDK14, DHRS7B, TAPBP, MDFIC, NR2E1, AHCYL1, CD82, SIDT1, APOE, CSPG5, CYBRD1, SELENOP, TJP1, MRPL28, CD53, ABHD3, LCP1, CAMK2A, PLXDC1, GRIK4, NQO1, PLCE1, KLHDC8A, IGSF11, PDK4, IGSF6, ATP10D, PARD3B, FBLN5, MATN2, RAB3B, SLC4A4, GPRC5B, TRAF3IP2, TPPP3, PKP2, PFKFB3, PNCK, VAMP3, ITPRID2, TSHZ2, WLS, GFRA1, PXDC1, VAMP1, PTPMT1, STPG1, NPTXR, CPQ, PARP4, DNAAF11, DEXI, NR2F2, LPAR1, CXCL12, WASF2, SLC6A11, NHERF1, MBNL2, AJAP1, SEMA5A, PON2, CST3, HEY2, ULK4, CNR1, MMP14, FNDC3B, PCP4, SLC38A3, PITPNA, FLNA, KCNJ10, LHFPL3, YES1, PSAP, PRKCG, PPFIBP1, ZDHHC1, A2M, LIX1, FAM120C, TMTC1, FBXL7, PDE1B, LEF1, FNDC5, CHST3, CALY, G6PC3, VXN, KCND2, LAPTM5, SMAD3, EPDR1, SRI, LAMB2, PAX6, ESYT1, ILDR2, ARHGEF6, PIK3R1, GJA1, KCNIP4, FUCA2, VWA5A, CALCRL, DYNLL2, PTPRG, APCDD1, SARAF, GSTM4, NOTCH3, RSPH3, PLD5, GABRQ, GCLC, MFGE8, TMEM255A, NOTCH1, MT-ND5, PACRG, PTN, ST6GALNAC5, RHOC, NPTX2, ST8SIA3, CMTM3, ARHGAP26, SOX9, GPR83, BAMBI, IRF9, EFHD1, TCEA3, PLPP3, KLHL2, SOCS5, GLT8D2, TUB, HDDC2, GYG1, HNMT, TOMM34, MMP2, SEMA5B, GYG2, SWAP70, IVD, HEG1

Column: BRB3-11-e2309-s002.xlsx-Table_S3-Unnamed_2
Caption: of the subjects being female and 24 of the subjects being male (Supporting Infnormation **Table S1**)  SUPPORTING INFORMATION  Click here for additional data file
Genes (540): ACACB, BTN3A1, GPRC5B, TM4SF18, CLIC1, PSME1, ANGPT2, FKBP10, RGMA, MFSD2A, SLC9D1, NCBP3, ZCCHC4, MSI1, PHF8, TM4SF1, KANK1, H2BC21, ITGA7, ZSWIM8, VEGFA, SPATA13, PSKH1, TMEM164, EHMT1, PCSK7, LAMB2, ASB1, CDC14A, VAMP3, GPR37L1, IRF2BP2, TMED4, NHERF1, PLIN2, PTPRB, SREBF1, P2RY14, SNTA1, POMT2, ELOVL1, MID1IP1, PDGFRB, BTG2, SLC6A6, NFE2L2, TSPAN33, CD81, PACC1, UBE2L6, PODXL, TLN1, TNS2, CSRP1, PDK4, TRIOBP, RBM4B, DAD1, SFSWAP, ZFP36L2, CCL2, SOD2, HNRNPF, NRBP2, MYO1E, MASP1, AIFM3, SELENBP1, ECHDC2, PCGF2, SNTB1, RNPEP, CTTN, APOLD1, PATZ1, ZNF808, CECR2, SLC9A9, GARRE1, LIMK2, TM9SF1, RASSF2, MYT1, AKR7A2, SH3BP4, ZNF3, A2M, CHDH, RNF13, CCND1, DDR2, KCNN3, ANGPTL2, YBX3, DAAM2, PNP, HEY2, ZNF385A, SCAMP2, MCAM, PPIF, ZNF395, ELK4, UBXN10, FGFR3, SAMD4A, CDH20, CDYL, CSAD, INPP5D, SCAP, CALCOCO2, BAHCC1, RELA, HSPB6, TAGLN2, DNM2, SERPINB6, B2M, DSE, AKT2, PRRX1, SAFB2, DDAH2, STOM, VCL, SUOX, ITGB4, ITPKB, AKR7A3, DUSP1, CNNM3, TNFRSF1A, SEMA4D, PDE8A, SLC3A2, FBN1, ID1, SERPING1, MRNIP, PTBP1, CTDSP1, TGFBR3, TMBIM1, YAP1, PLD2, CTDSP2, THBS2, DDR1, ABCD4, DIPK2B, LAMP1, FRMD6, CPT1A, RAB34, ANKRD13A, CLK3, DENND2B, DAZAP2, INPPL1, LRTOMT, SALL2, PXN, LAMA1, KCNH8, BUD13, LDLR, ZBTB47, RBM15, CDH5, SLC25A39, ZNF664, STIMATE, LRRC3B, TP53, ZNF177, DPF3, AXL, ACADVL, ARSL, CD59, NFASC, GALT, TMEM94, REPIN1, SEMA4B, PHLDB1, GGCX, TMEM175, AFF1, ECE1, BCAS1, SOX21, SGK3, SEMA5B, MBD6, ERBB2, APOD, SOX9, ZNF423, TXLNG, AKAP13, PPP1R3E, OLIG1, LRRC23, BLTP3A, APCDD1, C4B, MTMR10, CHST6, SERPINB1, GPR17, TGFB1, RBPMS, SLC15A4, FAM168B, PAQR6, SFRP1, CBR1, IGSF11, FBXL7, NR3C2, WDR27, TTC23, PDPR, CRKL, LAMA2, ITGB5, C1orf198, FLNB, TAP1, EMP3, CERS2, FZD4, LHFPL3, NEDD9, ACSS1, ALDH1L1, NOTCH1, APH1B, SCUBE2, CA2, PARP14, DTX3L, FOXJ1, FARP2, PLEKHA7, FAM181B, FGGY, SPATA25, MMP2, ARHGEF10, CTNNA1, CYYR1, PHLPP1, SMOC1, JAG1, SLC16A6, RND2, TAPBP, ZCCHC24, TTC38, FBLN1, CD82, CYB5R2, CEP104, PECAM1, C1QTNF3, SLC13A3, OLIG2, REST, PLTP, RHBDF1, KIF13B, CXCL12, CD44, CSF1, MINDY1, CPQ, TWSG1, SSPN, NPC2, MPRIP, WIF1, FAM114A1, MYO9B, LDLRAD3, PIGG, NFRKB, CASTOR1, IGFBP7, SLC38A5, SMOX, MBNL3, ABCG2, RNF122, SLC41A1, IKBKB, KDM6B, G6PC3, PPARA, WASF2, FLNA, SIRT2, TMEM231, ARHGAP17, ACAN, SLC44A1, PBXIP1, IQGAP1, AGT, PARD3B, HDGF, PAN2, PLAT, HEG1, HBEGF, TRAF3IP2, GUCD1, TLR4, SZRD1, B4GALT4, UGT8, ADGRA3, PAQR8, SRGN, CALD1, CDC42EP4, TMEM98, MARVELD1, TPP1, KIF13A, ODF2, ANTXR2, SLC5A6, GALNT7, SEC31B, PABIR3, CDK5RAP3, TJAP1, PYGM, ANKRD40, ID3, CFL2, HIPK2, EPN2, KIF27, LTBP3, DNALI1, ZBTB26, CLN8, ICAM2, ZNF397, CD34, FXYD1, APLNR, TAPBPL, AQP1, GM2A, GAB1, RTKN, ERLIN2, PLXNB1, CASKIN2, CHST11, CNTFR, REC8, PLAGL2, DNASE2, MAP4, SIL1, LY6G5B, SLC12A4, GFAP, PTPN14, PIGL, SLCO2B1, TEK, PRMT7, TSPAN15, RGL2, ENPP6, SLC2A1, TP53INP2, FMNL3, NFKBIA, DENND5A, PIAS3, LGALS3BP, TTLL3, SLC44A3, RAB29, CDK18, HSPB1, MLXIP, CREB3L2, ATP6V0E1, PPP2R1B, MAPKAPK3, ATP8B2, DNMBP, MTARC1, MAPKAPK2, EGLN3, PAGR1, PRKCSH, GNAI2, PLCD1, TPPP3, RBPJ, ANKS6, ACSF2, TNS1, PIK3IP1, GSTM1, CAST, NTN1, RCL1, ZFHX4, CRTC3, SF1, BGN, MKS1, SNX22, ARPC1B, CHAD, TMEM179B, CYP27A1, DNHD1, COBLL1, MAP4K4, RIN2, CGNL1, PLXNB3, CENATAC, EMP1, ZYX, TMEM170A, MAT2A, DMAC2L, NID2, TRAF4, NEK3, CLDN11, FLT1, MAVS, WDFY2, SOX10, OSMR, EDN1, ARHGAP18, GLIS2, ECRG4, TCN2, GNA12, RAMP2, MTSS2, SLC2A10, TNK2, EPHX1, MTUS1, VEZF1, SGCD, XPNPEP3, FAH, LGTN, WIPF1, MEGF10, MMP14, BAMBI, LITAF, TXNIP, DDIT4, PRODH, RNF114, ABCA1, GUSB, PLEKHB1, PCBD2, FZD8, ANGEL1, UCP2, WWC3, ARAF, CMTM3, LHFPL2, TP53INP1, SLC22A5, RFXAP, PABPN1, TPM2, CD9, MOV10, F11R, TOB2, TGIF2, THNSL2, TMEM255A, PHKA2, MYD88, NKD1, GAL3ST1, EMP2, ZNF135, RAB9A, SDC4, EPAS1, TEX261, IRAG1, WDR91, SLC43A3, PELI2, GALNT10, CLIC4, PYGL, HYAL2, TCF7L1, RBM19, LIMD1, RNF213, SLC35A4, FGFR1, TST, MCM7, TK2, LEF1, RELL1, ENTREP1, SERINC5, MCM3AP, TIMP1, DGCR8, TMC7, SOX13, OBSL1, AP1G2, NUMA1, PARD6G, PLP2, MSRB3

Column: BRB3-11-e2309-s002.xlsx-Table_S3-Unnamed_3
Caption: of the subjects being female and 24 of the subjects being male (Supporting Infnormation **Table S1**)  SUPPORTING INFORMATION  Click here for additional data file
Genes (511): GJB1, SFT2D1, AS3MT, UNC5B, WDFY2, FGFR2, CDHR3, TJP2, C20orf96, SELENOP, CD34, RNF130, CSAD, RSKR, COLEC12, SOX10, CNTN2, TMTC2, RGL2, CASC3, SLC6A12, EPB41L4A, HIPK2, LY6G5B, PARP4, ALAD, TMEM234, ZHX2, FANCL, ARHGAP17, TMEM138, PHKA2, H2BC21, DBNDD2, ICOSLG, C2CD2, RBM19, JAM3, FAM107B, C9orf85, ENPP2, MAML2, NSMAF, FAM53B, SMG6, CYB5R2, SNRPA, PIGU, HNRNPUL1, GAB2, LSS, MYRF, TSPAN15, ABL1, SLC6A6, CERCAM, TTLL3, ZBTB20, DAAM2, PDE6B, TTYH2, RELA, MTFR1, ZNF577, ARID1A, CTDSP2, RPL28, PIGT, MAP4K4, SNX15, PROX1, APH1B, TTC28, GM2A, CA5B, TLN1, CEP104, BEST1, CFL2, PTBP1, BBX, PGAP6, TGFBR2, HYDIN, ZHX3, KANK1, NUDT5, LPIN1, A2M, WWP2, SEMA6A, MAP4, DAZAP2, ZNF462, FMNL2, PDPR, RPS6KA2, CECR2, CCDC146, PCNT, HNRNPH1, PAN2, LLGL1, PCSK6, TTLL4, CYTH1, TNIK, CERS5, CRTAP, ACADVL, NOTCH1, PLEKHA7, JUP, LEF1, SYNGR2, MINDY1, KIAA0930, TYMS, CDK19, CNP, FDXACB1, ALG5, TLCD5, CTNNA1, CPOX, MAU2, NPC1, ACTN4, TRAFD1, RHOG, CDK5RAP3, TMEM63A, RALGDS, MAP3K11, THBS2, MED12, BCAS1, DOCK1, PDE1C, DUSP18, B4GALT4, SLAIN1, METTL3, WWOX, EPB41L2, ACSL1, CMTM5, ADIPOR2, MAP6D1, FRMD5, FNBP1, ANKS6, TMEM94, SEMA4D, KIF13A, CYP4V2, TJAP1, CDK6, PLLP, SEC14L5, SCAMP2, SLC13A3, GPR37, CYB5D1, LPAR1, DIP2B, NUMA1, MAL, DYNC2LI1, HSPA2, CYP20A1, TCEANC2, SLC25A37, IPO13, RFFL, TOB1, FOXO4, RTKN, MVB12B, PILRB, ZNF621, AAAS, LAS1L, RUFY1, DEPTOR, LDB3, BHLHE41, PHLPP1, MAVS, ZNF3, WIPF1, PMP22, WASF2, VCL, RNF213, ELF1, CHD4, MPRIP, SLC22A23, AFF1, ZDHHC9, FAM193A, KCNJ2, TBC1D2B, MCAM, ANGEL1, DDR1, RBMS2, SMG5, IKBKB, ITPKB, TAS2R3, PLAGL2, SEC31B, ASCC2, ZNF592, GALT, TPCN1, CLK3, SP110, DELE1, MT-CO3, CFLAR, GFPT2, PHLDB1, SPSB1, ZFHX4, SYPL1, SLC31A2, RNF141, RNASET2, EFHD1, CES4A, USP54, PHF21A, ZCCHC24, TARS3, PXK, CASP2, SPATA13, AKT2, PCSK7, CDK18, PLEKHB1, CLK1, TNS1, CNNM3, HDAC11, ZNF624, CA2, CPQ, ENOX2, DHRS1, CNNM2, MTMR10, PHF12, BCCIP, KDSR, PCBP4, PIP4K2A, CBLB, SLC48A1, FCHSD2, TAX1BP3, SALL1, DENND5A, MAP7, KIF13B, MCM7, SLC6A9, STAMBP, KCNJ10, ANLN, LDLRAD3, SLC5A11, PADI2, ENPP6, SLC44A1, CASP9, HIP1, SFSWAP, CDC25B, PPFIA1, PCYT1A, CAPN3, CLDND1, EFHC1, CSRP1, SPP1, SS18, GALNT15, CLMN, ARHGEF10, ZNF692, MRI1, ELOVL1, DIP2A, TNS2, SGK2, FA2H, ANKRD13A, ZRSR2, ENDOD1, MTUS1, RNF114, EFS, CDC42EP1, GSN, SLC25A28, LENG8, CEP85, GSTM4, CD82, KIF1C, SNAP23, ZNF586, FKBP1A, PACC1, IQGAP1, FAXDC2, DNAH1, PHF8, FEZ1, GPRC5B, ANGPTL2, NUCB2, RDX, RIMKLB, ZNF793, ELMO1, USP36, APLP1, POMT2, SNX1, SGK3, MBP, PPFIBP2, BACE1, SGMS1, AOPEP, LITAF, HCN2, SLC5A6, CLIC4, GARRE1, SF3B2, MYO1D, NRBP2, MYO1E, MYOF, NBPF11, CREB5, HEG1, SEMA3B, CLN8, C21orf91, SUN2, GOLGA7, ANKFY1, CPPED1, BTBD7, EFCAB11, ANXA4, NFASC, TULP3, PAQR8, NXF1, PABIR3, PKP4, HPS4, DNMT3A, CLDN11, GAB1, NIPAL3, JHY, MESD, ITGB1, CAPN2, LIMA1, SLC45A3, MT-ND4, TP53INP2, AKAP13, JARID2, MOV10, DOCK10, FAM114A1, FTL, CYP27A1, PPP1R3E, TMEM98, ZNF135, NDST1, PTGDS, PAQR6, CARD8, RBM33, OTUD7B, PLXNB1, METTL16, LHPP, MBD6, HDAC1, DRC9, SP2, PATJ, TMEM123, C1orf198, CD9, EMP2, PLP1, CCNK, MEGF10, SHTN1, RASGRP3, MITF, LARP6, SMARCC1, PIK3C2B, PRRG1, SETDB1, CHST6, FHIT, MYO9B, RASSF2, EWSR1, VEZF1, MEIS1, CDH1, KIAA1328, TAS2R19, SIDT2, TRIM8, CERS2, ITFG2, FBXO7, LAMP1, CDH20, ALDH3A2, ZNF536, GSTK1, GEMIN8, DUSP16, ODF2, PFKFB3, TMEM43, SPART, UGT8, ARHGAP1, MARCKSL1, SZT2, TEX261, FLT1, MAN2A2, MID1IP1, PREX1, DSCAML1, TMCC3, MAP3K3, ATP10D, SERTAD2, LZTS2, LGALS3BP, ZNF334, FLNB, ANKRD40, NPC2, SHB, PLAAT3, RAD54L2, RHOU, VAMP3, GAL3ST1, PHC1, KCNH8, MTSS1, MYO15B, FAM124A, RNASE1, MAG, AP1G2, CTTNBP2, DONSON, RASA4, ABCA2, PDE8A, ZNF808, MCCC1, DIPK2B, ADAMTS4, FARP2, CNKSR3, KLF3, CALCOCO2, SLC38A12, VSTM4, CRTC3, NDRG1, APOD, ZSWIM8, ZNF652, PLXNB3, LAMC1, CSF1, ENTPD1, NCAPD2, BOK, CREB3L2, DNM2, SLCO3A1, TPPP3

Column: BRB3-11-e2309-s002.xlsx-Table_S3-Unnamed_4
Caption: of the subjects being female and 24 of the subjects being male (Supporting Infnormation **Table S1**)  SUPPORTING INFORMATION  Click here for additional data file
Genes (392): TOB1, TPCN1, DUSP8, MSN, ITPKB, CRTC3, TTYH1, SLC22A5, E2F3, DDR1, DTNA, OTUD4, ELMO2, CDC42EP4, NOTCH1, NRDE2, EYA2, EMP2, UTRN, GAB2, HSPA1A, TOR1B, EHMT1, SLC4A4, LIMK2, TOB2, PREX2, WWC1, ITM2C, ARHGAP17, PCNT, IKBKB, HEY2, ACTR3B, EMX2, CYB5D1, PPP1R2C, ZNF462, DNM2, ECPAS, SRRT, PON2, TNS3, DAPK1, EDEM1, YES1, TP53INP1, LIX1, FLRT1, FNBP1, CDH11, AQP1, KIAA0753, TTL, LAMB2, DGLUCY, FLT1, GDF11, PDGFRB, TLN1, KLHL36, IGF2, BCAN, EFEMP2, RRP12, SALL2, RELA, GRIK4, GIT1, ENG, PHF21A, BAG3, HIPK2, SLC44A2, NIN, ZNF624, ZNF549, MCL1, IGFBP5, NFKBIA, TP53INP2, C9orf78, YBX3, PGPEP1, OSMR, TRPS1, EDN1, SORCS2, ZC3HAV1, PATZ1, TMEM259, LAMA4, TGFBR3, MAN2B2, SLC1A2, LIAT1, SF3B2, ZNF493, CPT1C, MTARC1, APCDD1, CDH4, KIF1C, MID1, TBC1D2B, LAMC1, BRPF1, TRIB1, SLC7A10, CTTNBP2, ALMS1, EZR, C2CD2, SIPA1L1, EHMT2, ANKRD40, TPP1, PTBP1, UNC13B, ASIC1, SLC25A37, RFX4, MAPKAPK2, DBN1, TMEM94, DOC2B, MAP4K4, NHERF1, CREB3L2, RIN2, MAML2, NFIA, TIMP3, ANTXR1, METTL16, NFRKB, MYOF, MARK4, SLC2A1, ARHGEF10, IDH2, PLPP3, GPT2, PPARA, MLC1, TAS2R20, LRP10, VIM, CALD1, TMEM43, PTPRZ1, BCAS1, GLI3, STON2, ATP1A2, TRIL, KLF15, TUBB2B, CYB5R3, C4B, NEK9, DAAM2, MMD2, EMP1, CALN1, ROBO1, FKBP10, IRAG1, WBP1L, TTLL4, CACNA1E, SLC4A3, GFAP, CST3, SLC30A10, F3, DAG1, FAM120C, XKR6, PGAP6, TNS2, SNRPA, DNMT3A, FBXL7, LAMB1, GPR37L1, HSPB6, NTRK3, PARP14, JAG1, TNIK, ZNF334, TRIM26, PRODH, ZNF528, BGN, MVB12B, SELENBP1, MYO10, CASC3, LRP1, SMOX, MBP, FLNB, SASH1, SBF2, KIAA0930, CGNL1, MAP3K3, CD81, VCL, ZCCHC24, ZBTB47, C4orf50, KCNN3, OSBP2, PRELP, CHDH, GSTM5, RIPK1, ZNF621, GNA13, WLS, POLDIP3, PKP4, EFR3B, SEMA6B, CDC25B, CXCR4, PHF2, FBXL16, RBMS3, NOTCH2, PLSCR4, SLC6A12, CENPC, GNAI2, TNS1, SLC25A1, ZFP36L2, PAX6, STK38, PSD, MOV10, ARID1B, SLC6A6, PTPN1, ARHGEF26, FGF11, PPP6R1, RBMS2, ZFHX4, RTF2, ZBTB20, BAHCC1, SDC3, PLXNB1, KCNJ10, PODXL, SLC7A11, TPM2, CRTAP, ADGRA3, AGT, OTUD7B, CHD4, MAP3K11, AXL, CEP104, ZEB2, ITIH5, PYGM, POLR1E, EPAS1, IVD, GATAD2A, CNTFR, ARHGEF17, RHOJ, CTDSPL, TP53BP2, AFF4, RALGDS, NPAS3, DPYSL3, PCDHGC5, TRIOBP, MIDEAS, CDK5RAP3, TEAD1, PXDC1, MITF, BMP7, MAP4, CKB, TBC1D16, DUSP18, PRRX1, SLC1A3, TLCD5, ALDH2, JAKMIP1, WWC3, NEK6, TLE1, ENTREP1, ZFP36L1, WDR59, GIT2, APOLD1, LTBP1, SERPING1, RAI14, PIK3R2, EPHX1, SEC14L1, ADCYAP1R1, OPHN1, TGM2, PHKA2, ATP10D, PHYHD1, HEG1, HSPA1B, EGFR, PCYT1B, PLTP, EWSR1, ALAD, ITGB4, TXNIP, ADGRV1, ACSS1, SP2, BPTF, DAB2IP, ASCC2, LPIN2, GJA1, TECTA, MINK1, PNN, CTDSP1, SLITRK2, PABIR2, TRIM8, ZHX2, HEPACAM, DCC, SUFU, CA5B, PRDX6, APPL2, PRKD1, ABL2, C1R, SORBS1, MYH11, GPR75, KDELR1, FOXO4, S1PR1, BTBD7, WASF2, PLOD1, AHCYL1, COLEC12, NOTCH3, P2RY11, NAA60, SLC25A18, CDHR3, ACTA2, NR2E1, UBR5, YAP1, LRIG1, PSD2, FGFR3, SDC4, PC, SCAMP2, PDLIM5, ACSBG1, MTMR3, WDFY2, ZFAND3, DOCK1, FLNA, PLEKHB1, FAT1, KANK1

Column: BRB3-11-e2309-s002.xlsx-Table_S4-Table_S4_Module_localization_of_oligodendrocyte_myelin_astrocyte_microglia_and_collagen_genes
Caption: of the subjects being female and 24 of the subjects being male (Supporting Infnormation **Table S1**)  SUPPORTING INFORMATION  Click here for additional data file
Genes (18): CLDN11, CD53, SLC2A5, GALC, GFAP, MAG, PLP1, SOX10, OLIG1, COL1A1, CNP, COL4A1, PDGFRA, OLIG2, CSPG4, COL3A1, CX3CL1, MBP

Column: BRB3-11-e2309-s002.xlsx-Table_S10-Unnamed_1
Caption: of the subjects being female and 24 of the subjects being male (Supporting Infnormation **Table S1**)  SUPPORTING INFORMATION  Click here for additional data file
Genes (49): NRGN, EEPD1, MDK, NXPH1, SGCD, RIMS1, ZBTB20, DTNB, SH3RF1, QPCT, NPAS3, RBMS3, DENND2B, NR3C2, ARHGEF26, PPARGC1A, PAK6, SFXN5, CXCL12, PTPRG, RORA, CAPN2, EFHD1, NEGR1, CACNA1C, COMT, DDR1, NLGN4X, HSPB1, BMAL1, SLC38A3, FHIT, PRKCB, EDIL3, CALB2, PRSS35, DTNA, SLC39A8, TMTC1, CACNA1D, ILDR2, DLGAP2, BICC1, PIK3R1, FAM120A, AKAP6, MAPKAPK3, LRRN3, LHFPL3

Column: BRB3-11-e2309-s002.xlsx-Table_S10-Unnamed_2
Caption: of the subjects being female and 24 of the subjects being male (Supporting Infnormation **Table S1**)  SUPPORTING INFORMATION  Click here for additional data file
Genes (19): HYAL2, LIMK2, DDR1, CXCL12, SGCD, HSPB1, LHFPL3, EPN2, CNNM3, TEK, BTN3A1, ZNF664, NR3C2, DENND2B, KCNN3, MLXIP, FGFR1, GALNT10, MAPKAPK3

Column: BRB3-11-e2309-s002.xlsx-Table_S10-Unnamed_3
Caption: of the subjects being female and 24 of the subjects being male (Supporting Infnormation **Table S1**)  SUPPORTING INFORMATION  Click here for additional data file
Genes (21): ARHGAP1, AS3MT, DDR1, TRIM8, ZNF536, FHIT, LIMA1, DOCK1, CNTN2, DNAH1, FEZ1, CNNM2, CAPN2, OTUD7B, FRMD5, MAU2, SMG6, CNNM3, JAM3, ZBTB20, EFHD1

Column: BRB3-11-e2309-s002.xlsx-Table_S10-Unnamed_4
Caption: of the subjects being female and 24 of the subjects being male (Supporting Infnormation **Table S1**)  SUPPORTING INFORMATION  Click here for additional data file
Genes (25): HSPA1A, HSPA1B, DTNA, TRIM8, DCC, OTUD7B, PRKD1, RBMS3, TRIM26, SUFU, ARHGEF26, NTRK3, PPP1R2C, ZEB2, LIMK2, KCNN3, DDR1, NPAS3, CALN1, DOCK1, ALMS1, GATAD2A, EFR3B, ROBO1, ZBTB20
